Source: Rummagene, which extracts columns of genes from supplementary tables. Genes are given as human symbols even where the study used another organism, and not in the table's order.

Genes (331): E2F1 VAV1 PAXIP1 PIK3CA ADGRB1 MOS RARG KPNA5 RIF1 LPP GLI2 XPO5 F12 PLAG1 KDSR EIF2AK1 EPHA4 PAK4 IRS2 FGF1 CDK2 CCNT1 TOP1 GRK6 ZNF217 CFI COPS5 DAPK1 SS18 MAPK7 CIITA SSX1 CAMK1 ELAVL1 GH1 CDK19 ITGA5 TRIM37 PLAT TLR3 FLT3 ACVR2A FES HORMAD1 JUND CAMK2B RPS6KA2 ZNF668 NYNRIN BTK RPS6KA4 P2RX7 EIF2B5 AKAP4 BICRA MYBL2 SSU72 HSPB8 GAS7 PAX5 GCNT2 TGFB3 ITPR1 MYD88 IFNA2 PML PIK3R2 RNF130 HAPLN1 NRK STK17B WNT1 CYP1B1 STK33 RUNX1 STAT6 CLPTM1 ZNF497 EDN1 ABCC4 SLC14A1 PRKAR1A POU2AF1 WNK2 KAT7 CXCR2 NCOA4 RPL22 TNFRSF17 SP110 PLCG2 BLNK PAPPA ABI1 ERBB4 LSP1 SERPINA12 PAK6 SS18L1 LDHA HOXD11 ACVR2B CDK6 MSMB FOXO1 TSSK1B CCL4 FURIN SMG1 SCD TAF1 CDK1 CHN1 PAK2 LRRK1 TP53 PBX1 LRRC2 GMPS CERT1 ELF4 RIOK1 FLNC IL1RN ITPR2 NRBP2 NSD3 LDLR KDM5A DAB1 CYP27B1 MAP2K3 MAP3K8 CASP1 KSR1 CNBP CSNK1G3 PRP4K PRCC VEGFD HLF CTDSPL IL1A WBP4 CHRNB4 MBIP ATRX CDKN1B CACNA1F VRK2 PCNA SUFU RARA WHR1 MAPKAPK2 EPHA2 SP140 TGFBR2 TNFSF11 NUDT10 F8 TNFRSF12A RIOK3 IL2 GSK3B BRCC3 NCAM1 DHFR TENM1 CYP17A1 NEK4 PDK3 HSP90AA1 CXCR1 CDH2 NEK10 AXIN1 MITF CLPTM1L VRK1 TGS1 FGF4 LCK CD79A CDKL1 NDE1 ZFP69B TUFT1 SRPK3 MCL1 GADD45A IGFBP5 TOX PKN3 CDK14 CNTRL WNK3 PRRX1 MYC TNKS2 FCGR2B MAPK10 DDIT3 CASP7 RIPK1 CCNG1 ULK2 EIF2AK2 CCNB1 CYP3A4 FASLG IKBKB JARID2 GATA1 FANCB BAG6 EPHA8 ERCC2 KIT GLYAT MKNK1 PIK3CD PRKCZ TNFSF10 KMT2A KRAS RAPGEF2 PTEN PIM2 TNFRSF18 NEK1 SMO SCD5 MYO3A B3GALT6 GPR137 MAPK12 CXCL9 SDHC CDK12 LMTK3 SPRY2 ERCC5 CSNK1G1 STK26 ESR1 BCL6 FMO4 MED13L ADK NACA EHBP1 PI4K2B FLT1 ROCK1 ETV6 GPR87 AMZ2 BRAF TFG SGK1 MAP3K11 GRIK1 CSPG4 RSKR HSP90AB1 CCDC50 XPC SMARCB1 DICER1 BLM RPS6 TTBK2 PTPN1 CAMK2D MAST2 EPHB4 PKMYT1 PMS1 DYRK1B NUAK2 AKT3 CDKL2 PHIP IKZF3 ASPSCR1 LASP1 ULK1 DBN1 GOPC FER PXK CDK17 JAG2 SBDS SKIL ELN CLK4 HUNK SFPQ FNTA NRAS DGKB PAK1 EIF5A STK35 SLC22A3 VHL PTPN22 ETV4 MAP3K3 TPM4 LRP1 ACACB NTSR1 HGF MAPK15 POU5F1 ACVR1C KLK7 NBN WEE1 ZMYND10 TNF SERPINB4 IL1R1 BIRC2 JUNB NUDT11 RANBP17 MYCN
Column: 13059_2016_1050_MOESM1_ESM.xlsx-Table_S7-Unnamed_1

Paper: PMC5031330
